Source: Rummagene, which extracts columns of genes from supplementary tables. Genes are given as human symbols even where the study used another organism, and not in the table's order.

Genes (6): PSMA1, QPCT, ACHE, MB, DKK1, SPARC
Column: zich_a_1279451_sm7099.docx-0-Province_Territory
Caption: Supplementary Table 1: Eligible communities, subsidy levels (full or partial) and subsidy rates (Levels 1 and 2)  Click here for additional data file

Paper: PMC5328347
